Paper: PMC10130643
Source: Rummagene, which extracts columns of genes from supplementary tables. Genes are given as human symbols even where the study used another organism, and not in the table's order.

Column: Table_2.docx-0-Protein
Caption: confirmed in larger cohorts. The main function of each protein is detailed in a **Supplementary Table 2**  Click here for additional data file
Genes (14): ADAM23, ADAMDEC1, C1QTNF1, COL5A1, COL6A3, FEN1, LCP1, LUM, MIF, NUCB1, QSOX1, SLC3A2, SPON2, TMEFF2

Column: Table_1.docx-0-Protein
Caption: lipid and collagen degradation highlight the potential disturbed brain architecture in NT1 patients ( **Supplementary Table 1**)  Click here for additional data file
Genes (15): ASAH1, CEL, COL11A1, COL14A1, COL1A1, COL1A2, COL3A1, COL5A1, COL6A2, COL6A3, HEXA, HEXB, MMP2, PPT1, SMPDL3B
